Paper: PMC6802636
Source: Rummagene, which extracts columns of genes from supplementary tables. Genes are given as human symbols even where the study used another organism, and not in the table's order.

Column: 12276_2019_292_MOESM3_ESM.txt--Unnamed_5
Caption: on both were excluded. The rearranged sites from the WGS are summarized in Table **S3**  Table S3
Genes (169): ABHD2, ACE, ADAMTS17, ADAMTS7, ADAMTSL1, AFAP1, AGRN, AKAP13, AKAP19, ALPK3, ANKRD12, ANKRD46, ANP32B, AP2A2, ARHGAP39, ARID5A, AUTS2, BAZ1A, BCAR3, BET1L, BLVRA, BMF, BZW1, C6orf58, CALN1, CCDC62, CDCA8, CDH23, CELA3B, CEMIP2, CEP68, CHST9, COL3A1, CORIN, CRPPA, DAB1, DCAF10, DNAH11, EPHB2, ESYT2, FABP4, FRG1, FSTL1, GALNT17, GATA4, GLE1, GMDS, GPAT4, GPBP1L1, GPR39, GRIA1, GRM8, GSTM4, GTF2IRD1, GTF2IRD2B, HIVEP3, HNRNPLL, HRG, HSF5, IFFO2, IGSF21, INO80, INPP5E, INSC, IPO9, KCNB2, KCNIP4, KCNK5, KIF5B, KRT222, LASP1, LEPROTL1, LMO7, LRRC36, LRRC69, LRRK1, LSAMP, MAEA, MAPK10, MAPK6, MBD5, MCTP1, MDM4, MED24, MLLT3, MROH1, MSI2, MSL1, MTMR12, MYO10, MYO1B, NCKAP5, NFE2L2, NLK, NPHP1, NRG1, NSUN2, NT5E, OR4C11, P3H2, PCDH15, PCSK5, PDGFRL, PDZD2, PEBP4, PFDN2, PGC, PHACTR1, PKHD1, PLEKHA7, PLXDC1, PLXNC1, POMGNT2, POU6F1, PPARGC1B, PPM1E, PPP3CC, PTCRA, PTK7, PTPRB, PTPRF, PXDNL, QRSL1, RAD51B, RAI1, RB1CC1, RBM4, RBPMS, RPA2, SARAF, SCAMP2, SCMH1, SEMA4B, SGCZ, SLC39A14, SLC4A8, SLCO2B1, SNX30, SPMAP1, SRP14, SSH2, ST7, STOML1, STRA6, STX3, SURF1, SURF4, SYT15, SZT2, TANC2, TBX4, TC2N, THSD7B, TMEM131, TNRC18, TPRG1, TRMT10C, TSLIG2, TTC28, TUSC3, UBE3A, UMAD1, UNC5D, WDFY3, ZBTB40, ZFYVE9, ZNF385B, ZNF618, ZNF718

Column: 12276_2019_292_MOESM3_ESM.txt--Unnamed_9
Caption: on both were excluded. The rearranged sites from the WGS are summarized in Table **S3**  Table S3
Genes (189): ABCB9, ABCC3, ABI1, ACOT13, ACP7, ACSF2, AGO2, AGPAT3, AK8, ANAPC5, ANKRD12, ANO2, AP2B1, AP4E1, APP, APTX, ARHGEF28, ARIH1, ASIP, ASPSCR1, ATP8A2, BCAS1, BCAS3, BDNF, BRAP, BRIP1, CACNA1G, CALY, CAPNS1, CARMIL1, CCDC171, CCDC60, CD300LF, CDK14, CHD6, CHRDL2, CIT, CORO1A, CPEB4, CPNE4, CPSF6, CTSB, DDB2, DNAAF9, DNM2, DOC2B, DSC2, DYRK1A, ELP4, EPB41L1, EPS8L1, FAM174B, FOSL1, FOXQ1, GATA5, GMDS, GML, GOSR1, GPC6, GRIK5, GRIP1, HDAC9, IL9R, KCNB2, KCNC1, KCNK13, KDM5C, KIF16B, KIF3B, KIR3DL2, KPNA2, LASP1, LBP, LGALS16, LGALS2, LHFPL3, LINGO2, LMF1, LRMDA, LRRC75A, LYPD2, MAP2K5, MAP3K14, MBD1, MED15, MEIS2, MIB1, MIPOL1, MSI2, MSL1, MTCL1, MUC6, MYCBPAP, MYT1, NEDD4, NHERF1, NPRL3, NRP1, NUP85, OTOGL, OVOL1, P2RX1, PAK5, PARD3, PDE8A, PHACTR1, PHYHIPL, PIWIL3, PNPO, PRKCA, PROCA1, PSKH2, PTCRA, PTPN12, PTPRA, PTPRB, PTPRO, RAB3IP, RAD51B, RALYL, RBFOX1, RBFOX3, RETREG3, RFPL4AL1, RHBDF2, RHCG, RHNO1, RIMS2, RIPOR2, RNF169, RTN4R, RYR1, SEC16A, SEMA3D, SET, SHANK2, SIPA1L3, SIRT7, SLC39A11, SLC45A4, SLC6A6, SORCS3, SPATA22, SPOP, ST3GAL2, STAT3, STK38L, STK4, STXBP4, TAF1, TAF4, TAFA4, TENM1, TENM2, TEX11, TM9SF4, TMEM116, TOM1L2, TPD52L2, TRMT11, TRPM7, TSPAN16, TTC28, TTLL12, TTPAL, TXNDC16, U2AF2, UBE3B, URI1, VCF1, VPS53, VSTM2B, WIPF3, WWOX, YES1, YWHAE, ZBTB46, ZEB1, ZMYND8, ZNF134, ZNF146, ZNF217, ZNF233, ZNF329, ZNF331, ZNF343, ZNF382, ZNF710, ZNF787
